Paper: PMC7759956
Gene lists read by software from the paper's tables and supplementary files (Rummagene). Names were converted to human gene symbols, whatever the organism studied; row order is not kept.

Column: cells-09-02578.nxml--MSCs_Markers
Caption: the following markers, typical of MSCs: CD13, CD29, CD44, CD73, CD90, CD105 (Figure 11, **Table 4**)  Phenotypic characterization of ADMSCs and adipose tissue-derived SVF by RT-PCRMSCs MarkersCD29CD31CD34CD44CD45CD73CD90CD105Inflammation ModulatorsIRAPSDF-1STC-1
Genes (8): ANPEP, CD34, CD44, ITGB1, NT5E, PECAM1, PTPRC, THY1

Column: cells-09-02578.nxml--Unnamed_0
Genes (7): CD34, CD44, ITGB1, NT5E, PECAM1, PTPRC, THY1
